Gene lists read by software from the paper's tables and supplementary files (Rummagene). Names were converted to human gene symbols, whatever the organism studied; row order is not kept.

Genes (115): ABCA10, ABCA5, ABCC8, ABCC9, ADAMTS12, APLP2, AQR, ARAP1, ARHGAP35, ATAD2B, ATP1B4, BAZ1A, BAZ1B, BCL11A, BICRA, BIVM-ERCC5, CADPS, CARMIL1, CC2D2A, CCDC180, CCDC88B, CECR2, CEP162, CEP164, CFTR, CHIC1, CLIP1, CSRNP3, CTTNBP2, CUL7, CUX1, CUX2, DCAF1, DCAF8L2, DNAJC5B, DNMBP, EEA1, EHMT2, EIF4G1, EIF4G3, ERCC6, ERICH3, ERICH6, FAM9A, FANCD2, FGD5, FHAD1, FHOD3, GAPVD1, GOLGA3, GRIN2B, HMGXB3, HNRNPUL2, HRC, IFT140, IGF1R, KANK4, KIF21A, KIF21B, KIF27, LAMC3, MRC2, MROH2B, MTCL2, MYO15B, MYT1, NACAD, NCAPD3, NES, NISCH, P3H3, PABPN1, PBRM1, PCGF6, PDS5B, PEG3, PELP1, POLA1, PPARGC1B, PRDM2, PRKCSH, PRX, RAD54L2, RANGAP1, RAPGEF2, RB1CC1, RSF1, RUSC2, SCAF1, SCRIB, SHROOM4, SMARCA2, SMARCA4, SUPT5H, SYNJ1, TARBP1, TDRD9, THOC2, TNIK, TOP2A, TOP2B, TOPBP1, TRIM26, TRIM41, TTBK1, TUT7, UBTF, UNC13A, URB2, VPS8, WDR62, WDR97, WIZ, WRN, ZNF608
Column: 12967_2023_4581_MOESM2_ESM.docx-3-Protein
Caption: The full length of LINC0**2**  Additional file 2. Supplementary Table S1–5

Paper: PMC10583486
